Source: Rummagene, which extracts columns of genes from supplementary tables. Genes are given as human symbols even where the study used another organism, and not in the table's order.

Genes (16): ACE2 APOA1 ARF6 AXL IFIH1 IFIT2 ISG15 KREMEN1 NUP98 RAE1 RPS2 RPS3 SCRIB TOMM70 TRIM25 UBB
Column: 41598_2024_Article_61541.nxml-Table_1-Human_protein_interactor

Paper: PMC11190248
